Source: Rummagene, which extracts columns of genes from supplementary tables. Genes are given as human symbols even where the study used another organism, and not in the table's order.

Genes (9): CCL5, CXCL8, IL10, IL13, IL2, IL4, IL5, IL6, IL7
Column: kfq134.nxml--Unnamed_0
Caption: potential influence of anticoagulant on cytokine values measured by multiplex immunoassays is shown in **Table 1**  Matrix and Anticoagulant Affect on Cytokine Values Measured by Multiplex Immunoassay in HumansIL1αIL1βIL2IL4IL5IL6IL7IL8IL10IL12IL13IFNγTNF-αRANTESEotaxin

Paper: PMC2923281
